Paper: PMC6367716 (part 17 of 23)
Gene lists read by software from the paper's tables and supplementary files (Rummagene). Names were converted to human gene symbols, whatever the organism studied; row order is not kept.

Column: NIHMS1516330-supplement-8.xlsx-SvT_-_immune-Unnamed_0
Caption: anatomic sites, utilizing differential gene expression analysis (Figure 5; Experimental Procedures; Tables S5 and **S6**)
Genes (994): A2ML1, ABI2, ABI3, ABI3BP, ABL2, ACAA1, ACADVL, ACOT7, ACYP2, ADAM15, ADD1, ADI1, ADIRF, ADNP, AFF4, AGR3, AHDC1, AHNAK, AHNAK2, AHSA1, AKAP12, AKAP13, AKAP17A, AKIRIN1, AKIRIN2, ALCAM, ALDOA, ALKBH5, ALOX5, ALOX5AP, AMD1, ANK3, ANKRD28, ANXA2, ANXA6, AP2M1, AP3S1, APCDD1, APOD, ARF1, ARF5, ARF6, ARHGEF12, ARHGEF35, ARID4A, ARID4B, ARL4C, ARL6IP4, ARRDC3, ASAH1, ATF3, ATG101, ATG2A, ATOSA, ATOSB, ATP1B1, ATP5F1E, ATP5ME, ATP5MF, ATP5MG, ATP5MJ, ATP5MK, ATP6V0B, ATP6V1H, ATXN2, AVPI1, AZIN1, B3GNT2, BACE2, BAIAP2, BAMBI, BAZ2B, BBC3, BCAS2, BIRC6, BLCAP, BMP4, BNIP3, BRD2, BRD4, BRI3, BSDC1, BSG, BST2, BTG3, C1orf198, C1orf21, C1orf52, C4orf46, C6orf62, C8orf82, CA2, CACNB4, CALHM6, CALM2, CALML3, CALML5, CALU, CAMK1D, CAPG, CAPN2, CAPN3, CARD16, CARD18, CARD19, CASP4, CAV1, CAVIN3, CCDC186, CCDC85B, CCL27, CCN1, CCNI, CCT5, CCT8, CD1A, CD2, CD3D, CD44, CD52, CD53, CD55, CD59, CD63, CD74, CD82, CD83, CD9, CD99, CDC37, CDC42BPA, CDC42EP3, CDC42EP4, CDCP1, CDIPT, CDK4, CDK6, CDKN1A, CDKN2C, CDV3, CEBPD, CELF1, CELF2, CFAP68, CFAP97, CHAF1A, CHD1, CHD4, CHI3L1, CHMP1B, CHP1, CHPF, CIRBP, CKB, CKLF, CKMT1B, CKS2, CLEC2B, CLIP4, CLN8, CLP1, CLTA, CLTB, CMC2, CMPK1, CNIH4, COA4, COBL, COL6A2, COMMD6, COMT, COPRS, COPS9, COPZ1, CORO1C, COTL1, COX11, COX17, COX5B, COX6C, COX7A2, COX7B, COX7C, COX8A, COXFA4, CPEB4, CPNE1, CRABP1, CRABP2, CREG1, CRIP1, CRIP2, CRK, CRY1, CRYAB, CSDE1, CSRNP1, CST3, CST6, CSTA, CTNNBIP1, CTR9, CTSF, CTTNBP2NL, CXADR, CXCL14, CXCL16, CXXC1, CYB561A3, CYB5R3, CYBA, CYBRD1, CYCS, CYGB, CYSTM1, CYTH1, CYTIP, DAPK2, DAPL1, DBI, DBP, DCP1A, DCT, DDAH2, DDIT4, DEFB1, DEGS2, DEXI, DHRS7, DIPK2A, DLST, DNAJB1, DNAJB11, DNAJB6, DNAJB9, DNAJC4, DONSON, DSTN, DUSP1, DUSP10, DUSP14, DUSP2, DUSP22, DUSP5, DUSP7, DYNC1I2, DYNLL2, EEF1A1, EEF1B2, EEF1D, EEF2, EEF2K, EFEMP1, EGLN1, EGLN2, EHF, EIF1, EIF3G, EIF3H, EIF3L, EIF4A1, EIF4A3, EIF4G2, ELL, ELL2, ELOA, ELOF1, EMC4, EMP1, EMP2, EMX2, EPCAM, EPHA2, EPOP, ERF, ERRFI1, ETF1, ETFDH, ETS2, ETV5, EVA1C, EXOC3, EZR, FABP5, FAM53C, FAU, FBRS, FBXL15, FBXO11, FBXO33, FBXO7, FBXW7, FCER1A, FCGBP, FCGRT, FDPS, FDX1, FGFBP2, FHL1, FILIP1L, FJX1, FKBP1A, FKBP4, FLNA, FOS, FOSL2, FOXO3, FRAT2, FSCN1, FTH1, FTL, FYN, G3BP2, GABARAPL2, GADD45A, GADD45G, GAR1, GAS6, GATAD2A, GCC2, GCLC, GDPD2, GFOD1, GJB2, GJB6, GLIPR1, GLRX, GLUD1, GLUL, GMFG, GNA13, GNA15, GNAI2, GNG11, GOLGA4, GOLGB1, GPBP1, GPM6B, GPN1, GPN3, GPNMB, GPR108, GPR157, GPR183, GPX1, GRB2, GRN, GSN, GSPT1, GSTP1, GTF2B, H1-10, H2AC25, H2AZ1, H2BC15, H3-3B, HAPSTR1, HBP1, HCAR2, HCAR3, HCLS1, HCST, HDAC5, HDGF, HERPUD1, HEXIM1, HIP1, HLA-A, HLA-DMA, HLA-DPB1, HLA-DQA2, HLA-DQB1, HLA-DRA, HLA-DRB5, HLA-F, HMCES, HMG20B, HMGXB3, HMOX2, HNRNPA0, HNRNPDL, HNRNPUL1, HOMER1, HPGD, HPGDS, HSF2, HSP90AA1, HSP90B1, HSPA1A, HSPA6, HSPA8, HSPB1, HSPE1, ICAM3, ID1, ID4, IDH2, IER2, IFI27, IFI27L2, IFITM1, IFRD2, IGFL2, IL1R2, IL2RG, IL32, ING1, ING2, INO80C, INPP5K, INSIG1, IPMK, ITM2A, ITM2C, JAML, JARID2, JMJD1C, JMJD6, JMY, JUN, KCMF1, KCNK1, KCTD5, KDM6B, KHDC4, KIAA1191, KIF1B, KIF3A, KLF11, KLF4, KLF5, KLF9, KLHL21, KLHL28, KLK1, KLRB1, KMT2A, KMT2E, KPNA6, KRT15, KRT16, KRT17, KRT6A, KRT6B, KRT6C, KRTDAP, LAMC2, LAPTM4A, LDHB, LGALS7, LGALS7B, LITAF, LMNA, LRRC8A, LSAMP, LSM8, LSS, LTBP4, LUZP1, LY6D, LYRM4, MACROH2A1, MAFF, MAFG, MALSU1, MALT1, MAP1LC3A, MAP1LC3B, MAP2K1, MAP2K2, MAP2K3, MAP3K2, MAP3K8, MAPK1, MAPK14, MARCHF1, MAZ, MCL1, MCOLN3, MED10, MED26, MEGF9, MFSD12, MFSD2A, MGAT1, MGST1, MIA, MICOS10, MIDN, MIS18BP1, MITF, MKNK2, MKRN1, MLANA, MLF2, MLPH, MLXIP, MMP17, MNDA, MOB4, MRPL11, MRPL14, MRPL18, MRPL23, MRPL27, MRPL32, MRPL33, MRPL51, MRPL54, MRPS21, MRPS33, MT-ATP6, MT-CO1, MT-CO3, MT-CYB, MT-ND4, MT-ND4L, MT-ND5, MT1X, MTHFD2, MTSS1, MTURN, MXD1, MXI1, MYADM, MYL6, MYO6, MZT2A, N4BP2L1, NAA50, NAB1, NACA, NAP1L1, NCOR2, NDRG2, NDUFA1, NDUFA2, NDUFA8, NDUFB2, NDUFB4, NDUFS5, NDUFV2, NECTIN2, NEIL2, NFE2L2, NFKB2, NFKBID, NFKBIZ, NGDN, NIBAN2, NIN, NINJ1, NIPA2, NME4, NOP10, NOP53, NPIPB5, NR1D1, NR4A2, NR4A3, NSD3, NSFL1C, NSUN6, NTRK2, NUCKS1, NUDT1, NUDT4, NXF1, NXT1, OAZ1, OCA2, OGFRL1, OLFM2, ORC6, ORMDL2, OS9, OSBPL8, OSER1, OST4, OTULINL, OVOL1, OXA1L, OXR1, PABPC1, PABPC4, PACSIN2, PAFAH1B2, PAPOLA, PATJ, PCBP2, PCSK2, PDCD11, PDCD5, PDCD7, PDXK, PDZK1IP1, PEBP1, PELI1, PER1, PFDN5, PFKL, PFN1, PGLS, PGP, PHF13, PHF23, PIM2, PIM3, PIN1, PKIB, PKM, PLAUR, PLEKHB2, PLEKHJ1, PLP1, PLPPR4, PMEPA1, POLR2I, POLR2L, POSTN, PPDPF, PPIA, PPIF, PPM1A, PPM1B, PPM1D, PPP1R14B, PPP2R3A, PPTC7, PRDX2, PRELP, PRKCB, PRPF8, PRR14, PRR7, PSMA4, PSME2, PTDSS1, PTEN, PTGES3, PTGS1, PTMS, PTOV1, PTP4A1, PTP4A2, PTPRC, PTPRK, PXMP2, PYURF, QKI, RAB1A, RAB21, RAB30, RAB31, RAB5A, RAB5C, RAB6A, RABGGTB, RAC1, RAC2, RACK1, RAD23B, RALA, RALB, RAMP1, RAN, RASD1, RASGEF1B, RBFA, RBM14, RBM23, RBM3, RBM47, RBP1, RBX1, RCOR1, REL, RER1, RETREG1, RETREG2, REV3L, REX1BD, RGCC, RGL2, RGS1, RGS16, RGS2, RHEB, RIPK2, RLF, RMND5A, RNASET2, RNF11, RNF114, RNF139, RNF187, RNF24, RNF8, RNH1, RNPEP, RNPS1, RPL15, RPL18A, RPL22, RPL22L1, RPL23, RPL23A, RPL24, RPL26, RPL27, RPL27A, RPL28, RPL3, RPL30, RPL31, RPL32, RPL34, RPL35, RPL35A, RPL36, RPL36A, RPL37, RPL37A, RPL38, RPL39, RPL4, RPL41, RPL7, RPL7A, RPL8, RPLP0, RPLP2, RPS10, RPS11, RPS12, RPS15, RPS15A, RPS16, RPS17, RPS2, RPS20, RPS21, RPS23, RPS24, RPS25, RPS26, RPS27, RPS27A, RPS28, RPS29, RPS4X, RPS4Y1, RPS8, RPS9, RRBP1, RSL1D1, RSL24D1, RSRC2, RSRP1, RTN3, RTN4, RXRA, RYBP, S100A10, S100A11, S100A13, S100A2, S100A4, S100A7, S100A8, S100A9, SAA1, SAMD8, SARAF, SBDS, SBNO1, SCML1, SDCBP, SDE2, SEC13, SELENBP1, SEPTIN6, SEPTIN7, SERPINB2, SERPINB4, SERPINB7, SERPINE2, SERPINF1, SERTAD1, SERTAD3, SGK1, SGMS2, SH3BGRL, SH3D19, SH3YL1, SHTN1, SIAH2, SIGIRR, SINHCAF, SIRAL2, SIRT7, SKIL, SLC16A1, SLC18A2, SLC1A5, SLC25A25, SLC25A33, SLC25A6, SLC29A1, SLC30A1, SLC31A2, SLC38A1, SLC38A2, SLC3A2, SLC71A1, SLCO3A1, SLCO4A1, SLIRP, SLPI, SMAP2, SMIM26, SMIM7, SNAPC2, SNCA, SNRPF, SNX3, SNX6, SNX9, SOCS1, SOCS3, SOD3, SPAG9, SPEN, SPI1, SPINK5, SPINT1, SPRR1B, SPTY2D1, SQSTM1, SRGN, SRSF10, SRSF3, SRSF7, SRSF9, SSR4, ST14, STAP2, STARD5, STK17B, STMN3, STRAP, STT3B, STX11, SUCNR1, SUN1, SUN2, SUPT5H, SYT8, TAF3, TAF4B, TAGLN2, TANK, TBC1D4, TBCA, TCEAL9, TCTN3, TENT5B, TERF2IP, TFAP2C, TGFB1, TGFBI, TGIF1, THAP2, TIMM8B, TIPARP, TJP2, TLE1, TLE3, TM4SF1, TMA7, TMBIM1, TMEM123, TMEM160, TMEM219, TMEM248, TMEM259, TMEM45A, TMSB10, TNC, TNF, TNFAIP3, TNFRSF12A, TNFSF10, TNRC6B, TOB1, TOB2, TOMM7, TOPORS, TOR1AIP2, TPI1, TPM2, TPPP3, TPT1, TRA2B, TRAPPC4, TRIM28, TRIM7, TRMT112, TRPM1, TRPM4, TSC22D1, TSC22D3, TSC22D4, TSPAN13, TSPAN3, TSPO, TUBA1B, TUBA4A, TUBB2A, TUFM, TUFT1, TXN, TXNDC17, TYRP1, U2AF1, UBA52, UBC, UBE2D1, UBE2D3, UBE2F, UBE2G1, UBE2H, UBE2L3, UBE2S, UBE2W, UBL3, UBL5, UBXN4, UQCR10, UQCR11, UQCRB, UQCRQ, USF2, USP38, VIM, VMP1, VPS37B, VPS51, WAC, WASF2, WBP11, WDR47, WDR59, WDR83OS, WEE1, WHAMM, WRN, WTAP, XBP1, YBX1, YBX3, YME1L1, YPEL5, YTHDC2, YTHDF2, YY1, ZBTB1, ZBTB16, ZBTB43, ZBTB7A, ZBTB7B, ZC3H12A, ZC3H12C, ZFAND5, ZFHX3, ZFP36, ZFP36L1, ZFP36L2, ZFTRAF1, ZMYM5, ZNF106, ZNF165, ZNF296, ZNF331, ZNF394, ZNF503, ZNF57, ZNF574, ZNF580, ZNF581, ZNF622, ZNF703, ZNF800, ZPR1

Column: NIHMS1516330-supplement-8.xlsx-SvP_-_WNT1-Unnamed_0
Caption: anatomic sites, utilizing differential gene expression analysis (Figure 5; Experimental Procedures; Tables S5 and **S6**)
Genes (1437): AAK1, AAMP, ABCF1, ABI3, ABI3BP, ABLIM1, ACAA2, ACADVL, ACAP3, ACAT1, ACER3, ACTB, ACTG1, ACTN1, ACTN4, ACTR1A, ACTR1B, ADAM15, ADAMTS1, ADGRL3, ADK, AEBP1, AHNAK, AHNAK2, AK2, AKAP1, AKIRIN2, AKR1B10, AKR1C1, AKR1C2, AKR7A2, AKT2, ALDH3A1, ALDH3A2, ALDOA, ALDOC, ALG5, ALOX15B, ALOX5AP, AMD1, ANAPC16, ANAPC7, ANG, ANGPTL2, ANK3, ANKH, ANKRD11, ANKRD12, ANKRD44, ANKRD9, ANP32B, ANXA1, ANXA2, ANXA3, ANXA4, ANXA7, ANXA8L1, AOPEP, AP1S1, AP1S2, AP2B1, APH1A, APOE, APOL6, APP, APPL2, AQP3, AREG, ARF1, ARF5, ARFIP2, ARFRP1, ARHGDIA, ARHGDIB, ARHGEF12, ARID4B, ARID5B, ARL14EP, ARL3, ARL4A, ARL4D, ARL5B, ARL6IP1, ARL6IP4, ARL6IP5, ARLN, ARMC10, ARPC1A, ARPC4, ARRDC4, ASCL2, ASF1B, ASH2L, ASPM, ATAD2, ATF3, ATF7IP2, ATG14, ATG2A, ATP1A1, ATP1B3, ATP5F1A, ATP5F1B, ATP5F1E, ATP5MC3, ATP5ME, ATP5MG, ATP5MJ, ATP5PO, ATP6AP1, ATP6AP2, ATP6V0A1, ATP6V0D1, ATP6V0E1, ATP6V0E2, ATP6V1F, ATRAID, ATRX, B2M, B3GNT2, BAD, BAG1, BAG3, BAIAP2, BANF1, BAZ1A, BCAM, BCAP31, BCCIP, BCL6, BGN, BHLHE40, BHLHE41, BICD2, BLVRA, BLVRB, BMP7, BMS1, BNC2, BNIPL, BPHL, BRD2, BRD3, BRI3, BRK1, BST2, BTG1, BTG2, BTG3, BTN3A2, BUB3, C19orf25, C1QTNF12, C1orf21, C8orf33, C8orf82, CALD1, CALM1, CALML3, CAMK2G, CAPG, CAPN1, CAPZB, CARD18, CARD19, CARHSP1, CASP6, CAV1, CAVIN1, CAVIN3, CBR1, CBX3, CBY1, CCDC107, CCDC14, CCDC3, CCDC51, CCL2, CCL20, CCL27, CCL3, CCL4, CCN2, CCNDBP1, CCNE2, CCNG1, CCNI, CCNL1, CCPG1, CCS, CCSAP, CCT4, CCT7, CD109, CD151, CD2, CD3D, CD44, CD52, CD53, CD63, CD68, CD69, CD74, CD99, CDC42, CDIPT, CDKN2C, CEBPB, CEBPD, CEBPG, CELF2, CENPC, CENPE, CENPK, CENPU, CENPW, CEP15, CEP290, CEP68, CERS2, CERS4, CES2, CFAP251, CFAP45, CFAP68, CFD, CFL1, CFLAR, CHCHD2, CHCHD7, CHD1, CHD3, CHD7, CHI3L1, CHMP2A, CHRAC1, CHST2, CHST9, CHTF8, CHTOP, CKAP2, CKB, CKLF, CKMT1A, CKS2, CLCA2, CLDN1, CLDN4, CLIC1, CLIP1, CLK1, CLK3, CLTA, CLTB, CLU, CMTM3, CMYA5, CNBP, CNFN, CNIH1, CNN2, CNPY2, CNPY3, COA3, COA4, COL17A1, COL7A1, COMMD3, COMMD6, COMMD7, COMTD1, COPRS, COPS6, COPZ1, COQ10B, CORO1A, CORO1B, COTL1, COX17, COX7C, COXFA4L2, CPEB4, CPNE3, CREB5, CREG1, CRYAB, CRYL1, CSDE1, CSKMT, CSNK1E, CSNK2B, CST3, CST6, CSTB, CSTPP1, CTBP2, CTDSPL2, CTNNBIP1, CTSD, CTSF, CTSL, CTTN, CUEDC2, CXCL14, CXCL2, CYB5A, CYB5R3, CYBA, CYBRD1, CYC1, CYCS, CYP1B1, CYSTM1, CYTH1, CYTH2, DAD1, DAP, DAPL1, DAXX, DBF4, DBI, DBNL, DCAF11, DCN, DCT, DCTN2, DCTN3, DCTPP1, DDAH2, DDIT3, DDIT4, DDR1, DDRGK1, DDT, DDX17, DDX24, DDX5, DDX59, DEFB4A, DEGS1, DHCR7, DHRS4L2, DHRS7, DHRS7B, DIO2, DKK3, DLK2, DMKN, DNAJA1, DNAJB1, DNAJB2, DNAJB4, DNAJB9, DNTTIP1, DONSON, DPP7, DRAP1, DSP, DST, DTNBP1, DUSP1, DUSP10, DUSP2, DUSP4, DUSP6, DUT, DYNC1LI2, DYNLL1, DYNLRB1, DYNLT1, EBNA1BP2, ECH1, ECHDC3, ECRG4, EDF1, EDN1, EEF1A1, EEF2, EFEMP1, EFNA3, EFNA4, EGR1, EGR2, EID1, EIF2B1, EIF3H, EIF3J, EIF3L, EIF4A1, EIF4G2, EIF4H, EIF5A, EIF5B, ELF3, ELOVL5, EMD, EML2, EML4, EMP3, EMX2, ENDOD1, ENSA, EPCAM, EPHB6, EPHX1, EPRS1, EPSTI1, ERF, ERGIC3, ERRFI1, ESD, ETV5, EZH2, F12, FAABTP, FABP5, FADD, FAHD1, FAM133B, FAM162A, FAM50A, FBLN1, FBXL15, FBXO2, FBXO25, FCGRT, FDFT1, FDPS, FGFBP1, FGL2, FHL1, FILIP1L, FIS1, FKBP2, FKBP8, FKBPL, FLRT3, FN3KRP, FNBP1L, FOS, FOSB, FOXP1, FRA10AC1, FRMD4B, FRZB, FSTL1, FTH1, FTL, FXYD3, FXYD6, FYB1, GADD45A, GADD45B, GADD45GIP1, GALT, GAMT, GAPDH, GATA3, GATM, GBP1, GBP2, GCC2, GEM, GGPS1, GIPC1, GJB6, GLTP, GLUL, GMDS, GMFG, GMPR2, GNA15, GNAQ, GNB2, GNL3, GOLIM4, GPAA1, GPC1, GPM6B, GPNMB, GPR15LG, GPT2, GPX1, GRHPR, GSDMD, GSS, GSTM3, GSTO1, GSTO2, GSTP1, GTF2B, GTF2H5, GTF3A, GTF3C6, GUK1, GZMA, GZMB, H2AZ1, H2AZ2, H2BC11, H2BC15, H3-3A, HACD3, HADHA, HADHB, HBEGF, HBP1, HCFC1R1, HCST, HDAC3, HEBP2, HELLS, HES1, HES4, HEXIM1, HIF1A, HIKESHI, HILPDA, HINT1, HK1, HLA-A, HLA-B, HLA-C, HLA-DQA1, HLA-DQB1, HLA-DRA, HLA-DRB1, HLA-DRB5, HLA-E, HMGB1, HMGCS1, HNMT, HNRNPA1L2, HNRNPA2B1, HNRNPC, HNRNPDL, HNRNPH3, HNRNPK, HOOK2, HOXA5, HOXA9, HOXC10, HOXC13, HOXC9, HRAS, HSD17B11, HSD17B14, HSD17B8, HSF1, HSP90AB1, HSP90B1, HSPA1A, HSPA1B, HSPA2, HSPA4L, HSPA5, HSPA6, HSPA8, HSPB1, HSPE1, ICE2, ID2, ID3, ID4, IDI1, IER2, IER3, IER5, IFI16, IFI27, IFI27L2, IFI44, IFI44L, IFI6, IFIT3, IFITM2, IFITM3, IFT27, IGBP1, IGFBP5, IGFBP7, IL17RE, IL18, IL20RA, IL20RB, IL2RG, IL32, IL36G, ILK, IMP3, IMPA2, IMPDH2, ING2, ING4, INSIG1, INTS6, IRF1, IRF2BPL, IRS2, ISCU, ISOC2, ITGA6, ITGB2, ITGB8, ITPRID2, JAG1, JAK1, JAML, JTB, JUN, JUNB, KCTD1, KDELR1, KDELR2, KIF16B, KIF2C, KLC3, KLF6, KLHDC3, KLHDC8B, KLRB1, KMT2E, KPNA2, KRT14, KRT15, KRT16, KRT2, KRT5, KRT6A, KRT6B, KRT6C, KRT80, KRTCAP2, KRTDAP, KTN1, KYNU, LAMA5, LAMP1, LAMP2, LAMTOR1, LAMTOR5, LAPTM4A, LAPTM4B, LAPTM5, LARP7, LBH, LBR, LCP1, LDHB, LDLR, LEPROT, LGALS3, LGALS3BP, LGALS7, LGALS7B, LHX2, LIMA1, LMAN2, LMCD1, LMNA, LMO4, LPAR6, LRP10, LRRC41, LRRC47, LRRFIP1, LSM10, LSM3, LSM8, LTB4R, LTBP3, LTBP4, LTBR, LUM, LURAP1L, LUZP1, LY6D, LY6E, LYPD3, LYPD6B, LYPLAL1, LYRM1, LYZ, MAD2L1, MAF1, MAFF, MAFG, MAGED2, MAN1A2, MANBAL, MAP1LC3A, MAP3K1, MAP3K4, MAP3K8, MAP7, MARCKSL1, MASTL, MATN2, MBTPS1, MC1R, MCL1, MCRIP1, MCRS1, MCUB, MCUR1, MDH2, MEA1, MED10, MED21, MEIS2, METAP2, METTL26, METTL5, METTL9, MGP, MGST2, MGST3, MIB2, MKI67, MKKS, MLEC, MMADHC, MMP24OS, MOSPD1, MPC1, MPC2, MPHOSPH8, MRFAP1, MRPL14, MRPL16, MRPL23, MRPL35, MRPL4, MRPL40, MRPL54, MRPL57, MRPL9, MRPS10, MRPS18C, MRPS26, MRPS34, MRPS6, MRPS7, MSC, MSL1, MSMO1, MSRB1, MSRB2, MT-ATP6, MT-CO1, MT-CO2, MT-CO3, MT-CYB, MT-ND1, MT-ND2, MT-ND3, MT-ND4, MT1E, MT1G, MT1X, MT2A, MTCH1, MTRES1, MX1, MX2, MXD1, MXRA5, MYC, MYCBP2, MYL12A, MYL12B, MYL6, MYL9, MYO1C, MYO1D, MYSM1, N4BP2L2, NAA20, NACA, NAGK, NAMPT, NAPA, NASP, NAXE, NBL1, NCOR2, NDC80, NDFIP2, NDUFA11, NDUFA12, NDUFA2, NDUFA6, NDUFAB1, NDUFAF3, NDUFB1, NDUFB2, NDUFB3, NDUFB6, NDUFB7, NDUFB8, NDUFB9, NDUFC2, NDUFS6, NDUFV2, NEDD8, NEIL2, NELFE, NENF, NFE2L1, NFIA, NFIB, NFIC, NFKBIA, NFKBIZ, NFYB, NINJ1, NME3, NME4, NMT1, NOL3, NOL7, NOLC1, NOP53, NPDC1, NPM1, NPM3, NR1D2, NR1H2, NR4A1, NR4A2, NRBF2, NRG1, NSL1, NSMCE4A, NT5C3B, NTRK2, NUCB1, NUCLEOLIN, NUDC, NUDT14, NUFIP2, NUP42, NUPR1, NUSAP1, NUTF2, OARD1, OAS1, OAS3, OAZ1, OCIAD1, OLA1, OLFM2, ORMDL2, OS9, OSER1, OST4, P3H2, P4HA2, P4HB, PABPC1, PACSIN2, PACSIN3, PARK7, PARL, PARP9, PARVA, PBK, PCDH7, PCMT1, PCNA, PCSK2, PDCD11, PDCD2, PDCD5, PDCD6, PDGFC, PDIA6, PDLIM1, PDLIM3, PDPN, PDRG1, PEBP1, PEF1, PEG10, PELI1, PEPD, PERP, PET100, PGAM1, PGK1, PGRMC1, PGRMC2, PHACTR4, PHF6, PHGDH, PHLDA3, PHYHD1, PI3, PIGP, PIGS, PIK3CB, PIK3IP1, PIK3R1, PIN1, PKM, PKP1, PKP3, PLA2G12A, PLAAT4, PLBD1, PLCG2, PLEKHF2, PLIN2, PLK2, PLK3, PLP2, PLPP1, PLS3, PLSCR1, PLTP, PMAIP1, PMF1, PMVK, PNN, PNPLA8, PNRC1, PNRC2, POLR2C, POLR2E, POLR2I, POLR2L, POLR3GL, POR, POSTN, POU3F1, PPA2, PPDPF, PPFIBP1, PPID, PPIE, PPP1CC, PPP1R10, PPP1R11, PPP1R12B, PPP1R16A, PPP1R1C, PPP2R1A, PPP4C, PRADC1, PRDX1, PRDX2, PRDX5, PRELID1, PRP4K, PRR13, PRSS22, PRSS23, PRSS8, PSAP, PSMB4, PSMB5, PSMB8, PSMB9, PSMC5, PSMD8, PSME1, PSME4, PTGER4, PTGES2, PTGES3, PTMA, PTMS, PTN, PTP4A2, PTPMT1, PTPRC, PTPRZ1, PTRH1, PTRHD1, QSER1, RAB11B, RAB13, RAB34, RAB40B, RAB8A, RAB9A, RABEP1, RAC2, RAC3, RAD23A, RAD23B, RALB, RAMP1, RANBP1, RARRES2, RASD1, RASIP1, RASSF9, RBFA, RBM23, RBM25, RBM3, RBM39, RBM42, RBM7, RBP7, RBX1, RCN1, RDH12, REEP5, REL, RER1, RERE, RGS1, RGS10, RGS16, RHCG, RHOC, RHOG, RHOT2, RILPL2, RING1, RLIG1, RMP64, RNASEH2B, RNASEK, RND3, RNF114, RNF138, RNF145, RNF152, RNF5, RNF6, RNF7, RNH1, RNPEP, RNPS1, RPL10, RPL11, RPL12, RPL13, RPL13A, RPL14, RPL15, RPL18, RPL18A, RPL19, RPL21, RPL23A, RPL24, RPL27, RPL28, RPL29, RPL3, RPL30, RPL31, RPL32, RPL34, RPL35, RPL35A, RPL36, RPL36A, RPL36AL, RPL37, RPL37A, RPL38, RPL39, RPL41, RPL7, RPL9, RPLP0, RPLP1, RPLP2, RPN2, RPP30, RPS12, RPS14, RPS15, RPS15A, RPS16, RPS17, RPS18, RPS19, RPS2, RPS21, RPS25, RPS26, RPS27, RPS27L, RPS28, RPS29, RPS3A, RPS4X, RPS4Y1, RPS5, RPS6, RPS6KB2, RPS8, RPS9, RPSA, RRAGA, RRAS2, RRM2, RRP1B, RSL24D1, RSRC2, RSRP1, RTL8A, RTN3, RTN4, RUFY1, RUNX3, RWDD1, RXRA, RYBP, S100A1, S100A10, S100A11, S100A14, S100A16, S100A2, S100A6, S100A7, S100A8, S100A9, S1PR5, SAMHD1, SAMM50, SAMSN1, SARAF, SAT1, SAV1, SCAMP2, SCAND1, SCD, SCFD1, SCRG1, SDC1, SDC2, SDC4, SDHC, SDR16C5, SEC13, SEC61B, SELENOH, SELENOK, SELENOM, SELENOP, SELENOW, SEMA3C, SEMA5A, SEPTIN7, SERF2, SERGEF, SERPINB13, SERPINB3, SERPINB4, SERPINE2, SERPINF1, SERTAD1, SERTAD3, SETD2, SF1, SF3B1, SFN, SFPQ, SGCE, SGTA, SH3BGRL, SH3BGRL3, SH3BP5, SHFL, SHPRH, SIN3A, SIRT2, SIVA1, SKIL, SKP1, SLA, SLC25A1, SLC25A11, SLC25A39, SLC25A5, SLC25A6, SLC2A3, SLC35B2, SLC38A2, SLC40A1, SLC43A3, SLC4A7, SLC75A1, SLC7A8, SMARCC2, SMC2, SMIM20, SMIM7, SMOC2, SMPDL3A, SNAPC1, SNAPIN, SNRNP25, SNRNP27, SNRPN, SNTB2, SNX17, SNX3, SOD1, SOD2, SON, SOSTDC1, SOX4, SPAG16, SPAG9, SPINT1, SPINT2, SPON2, SPRR2A, SPRR2D, SPRR2E, SPRY1, SPSB3, SPTAN1, SPTBN1, SPTY2D1, SQLE, SREK1, SRGN, SRI, SRSF11, SRSF4, SRSF5, SSB, SSNA1, SSR2, SSU72, ST6GALNAC2, STAT1, STK16, STK17A, STK25, STK38L, STMN3, STMP1, STUB1, STX16, STX5, SUCLG1, SUMO2, SUMO3, SURF1, SVIL, SYF2, SYNE2, SYNGR2, SYT8, SYTL1, TACC1, TACC2, TACSTD2, TADA3, TAF11, TAGLN2, TALDO1, TAP2, TATDN1, TBC1D10A, TBCA, TBCB, TBX3, TCEAL1, TCEAL2, TCEAL3, TCEAL4, TCEAL8, TCEAL9, TDG, TDRD3, TECR, TENT5C, TEX264, TFAP2B, TFAP2C, TFRC, TGFBI, THAP7, THOC6, THRA, TIAM1, TIMM17B, TIMMDC1, TIMP1, TINCR, TINF2, TIPARP, TKT, TLCD3A, TLE4, TM2D3, TM4SF1, TMBIM1, TMBIM6, TMED2, TMED4, TMED9, TMEM109, TMEM14B, TMEM165, TMEM167B, TMEM18, TMEM230, TMEM59, TMEM87A, TMEM97, TMEM9B, TMSB4X, TMTC3, TMUB1, TMX2, TMX4, TNF, TNFAIP3, TNFSF10, TNNT1, TNRC6A, TNS4, TOB1, TOMM20, TOMM7, TOP2A, TP63, TPM4, TPPP3, TPX2, TRA2A, TRA2B, TRADD, TRAPPC1, TRAPPC6A, TRIM4, TRIP6, TRIR, TRMT13, TSC22D1, TSC22D2, TSEN34, TSHZ2, TSPO, TSPYL2, TSR2, TTC39C, TTLL12, TUBA1A, TUBA4A, TUBB2A, TUBB2B, TUBB4B, TULP3, TUSC3, TWF2, TXNDC15, TXNIP, TXNRD1, TYMP, TYRP1, U2AF2, UBAC2, UBB, UBE2D1, UBE2Q2, UBE2S, UBE2T, UBE2V2, UBE2Z, UBL4A, UBXN4, UFD1, UNC45A, UPF2, UQCRB, UQCRC1, URM1, USE1, USP14, VAMP2, VAMP5, VAMP8, VASP, VCF1, VDR, VEGFA, VIM, VKORC1, VMP1, VPS28, VSNL1, WAC, WASF2, WASHC3, WDR1, WDR13, WDR45B, WDR82, WDR83OS, WEE1, WIF1, WIPI2, WNT10A, XRCC6, YEATS4, YIF1A, YIPF2, YME1L1, YTHDC1, YWHAH, YWHAQ, ZBED1, ZBTB11, ZBTB16, ZBTB38, ZC3H12A, ZCCHC10, ZCRB1, ZDHHC3, ZFAND2B, ZFAND5, ZFP36, ZFP91, ZFTRAF1, ZNF281, ZNF32, ZNF428, ZNF581, ZNF703, ZNF706, ZSWIM7, ZYX
